Paper: PMC8059806 (part 30 of 52)
Gene lists read by software from the paper's tables and supplementary files (Rummagene). Names were converted to human gene symbols, whatever the organism studied; row order is not kept.

Column: pone.0249406.s001.xlsx-2339-Unnamed_2
Genes (1593): AARD, ABAT, ABCA12, ABCA13, ABCA4, ABCD1, ABCG4, ABHD10, ABHD5, ABHD8, ABI3, ABI3BP, ABR, ACBD3, ACE2, ACKR3, ACOT13, ACOX1, ACP2, ACSL1, ACSL5, ACSL6, ACSS2, ACTR3B, ADAM19, ADAM23, ADCK5, ADCY6, ADCY7, ADD3, ADGRB3, ADGRL3, ADH6, ADHFE1, ADIPOR1, ADRB3, AFAP1L2, AGO2, AGPAT5, AHCY, AHSG, AIFM3, AK2, AK3, AK5, AKAP10, AKAP8, AKIRIN1, AKR1D1, ALDH1A1, ALDH3A1, ALDH7A1, ALDOB, ALG10, AMBN, AMIGO1, AMMECR1, AMPD2, ANAPC1, ANAPC16, ANGEL2, ANGPTL2, ANGPTL4, ANK3, ANKH, ANKRA2, ANKRD17, ANKRD26, ANKRD37, ANKRD39, ANKRD49, ANKRD52, ANKRD6, ANO4, ANP32A, ANPEP, ANXA13, ANXA3, ANXA8, AOAH, AP1B1, AP1S3, AP2M1, AP3M1, AP4B1, APBA2, APBB1, APC, APLNR, APOLD1, APOO, AQP1, AQP2, AQP4, ARAP2, AREG, ARHGAP18, ARHGEF11, ARHGEF3, ARHGEF6, ARL13A, ARL5B, ARMC1, ARPC5, ARPP21, ARRDC2, AS3MT, ASB15, ASB3, ASIC1, ASPN, ASS1, ATF6B, ATG4A, ATG4D, ATOSA, ATP1B3, ATP1B4, ATP5MG, ATP6AP2, ATP6V0E2, ATP6V1B2, ATP6V1E1, ATP8B2, ATP8B3, ATPAF2, ATXN10, B3GALT2, B3GNT3, B4GALNT1, B4GALT1, BAALC, BAG1, BAG2, BAIAP2L2, BATF2, BAZ2A, BBOF1, BBS7, BBX, BCKDHB, BCL2L13, BCL2L14, BET1, BFAR, BFSP2, BGN, BHMT, BLOC1S5, BLOC1S6, BMPER, BOD1, BORCS7, BORCS8, BPGM, BRMS1L, BTBD10, BTC, BTG1, BTG3, BTNL2, C1GALT1, C1QA, C1QTNF1, C6orf89, C8B, CA13, CA14, CA5B, CABYR, CACHD1, CACNA1G, CALCOCO2, CALCR, CALHM4, CALR3, CALU, CAMSAP1, CANX, CAP1, CAPN1, CAPN13, CAPN2, CAPN3, CAPN5, CARHSP1, CARMIL1, CASC3, CASKIN2, CASP3, CASP7, CASP9, CASR, CAST, CATSPERT, CAV1, CAVIN2, CBR4, CBX1, CBX6, CCDC116, CCDC117, CCDC120, CCDC127, CCDC149, CCDC3, CCDC32, CCDC50, CCDC70, CCDC86, CCDC88C, CCL11, CCL22, CCL24, CCL4, CCN2, CCNI, CCR1, CCSER1, CCT3, CD151, CD19, CD1A, CD1D, CD2, CD247, CD300LG, CD302, CD37, CD44, CD47, CD55, CDAN1, CDC27, CDC42SE1, CDC42SE2, CDC6, CDCA3, CDH16, CDH17, CDH18, CDK20, CDK5RAP1, CDKAL1, CDKN2AIP, CDKN2B, CDS2, CDSN, CDV3, CDYL, CEL, CELF3, CELF6, CENPE, CENPH, CENPI, CEP120, CEP20, CEP85L, CGGBP1, CHCHD3, CHID1, CHKB, CHMP3, CHMP7, CHN2, CHORDC1, CHST10, CHST12, CHST7, CHTF8, CIAO1, CILK1, CIPC, CLCN2, CLDN11, CLHC1, CLIC3, CLIP1, CLNS1A, CLUL1, CLXN, CLYBL, CMC1, CMTM2, CNGB1, CNKSR3, CNOT2, CNOT4, CNOT8, CNOT9, CNR2, CNTLN, COBL, COIL, COL26A1, COL6A3, COLEC11, COLEC12, COLGALT1, COPS8, COTL1, COX19, CPA3, CPEB4, CPLANE2, CPNE8, CPQ, CPS1, CPSF2, CPSF4, CPT1B, CREB3L2, CREBL2, CREBZF, CREG1, CRHBP, CRISPLD1, CRK, CRP, CRPPA, CRYM, CS, CSE1L, CSF3, CSNK1D, CSPG4, CST3, CSTF2, CTDSP1, CTNS, CTSC, CTSK, CTSZ, CTXN3, CXCL13, CXCL8, CYB561A3, CYP19A1, CYP2B6, CYP3A5, CYTH4, CYTIP, DAAM1, DAPK3, DBH, DBT, DCLK1, DCP1A, DCPS, DCUN1D4, DDHD2, DDIT4L, DDO, DDX19A, DDX20, DDX52, DEK, DENND2C, DENND4A, DERL3, DGAT2, DGCR6L, DGKE, DHRS11, DHRS12, DIAPH2, DIPK1C, DIS3L2, DIXDC1, DKC1, DKK2, DNAH11, DNAJB1, DNAJB9, DNAJC16, DNAJC22, DNAJC27, DNAJC6, DNASE1L2, DNMBP, DOCK11, DOCK8, DOCK9, DOLPP1, DPF1, DPP9, DPT, DPYSL3, DPYSL5, DR1, DSG1, DSG2, DTNBP1, DUSP1, DUSP11, DUSP18, DUSP19, DUSP26, DUSP3, DYNLRB2, DYNLT3, DZIP1, E2F4, E2F6, EBAG9, EBI3, ECI1, ECPAS, EDEM1, EEF1E1, EEF2, EFHD2, EFNA3, EHMT1, EI24, EIF2AK3, EIF2B5, EIF3B, EIF4EBP1, EIF4G2, EIF4H, ELAPOR2, ELAVL1, ELMO2, ELP3, EME1, EMILIN2, EML5, EMP2, ENC1, ENOPH1, ENSA, EOGT, EPAS1, EPB41L4A, EPCAM, EPHA4, EPHX3, EPM2A, ERCC6L2, ERGIC1, ERICH1, ERICH4, ERLIN2, ESM1, ESYT1, EVC, EVI2A, EXOC5, EXTL2, F11, F13A1, F2R, F3, FAHD1, FAM117A, FAM117B, FAM13C, FAM151B, FAM162B, FAM167A, FAM3C, FAM53C, FANCE, FARP1, FAS, FBXL12, FBXO10, FBXO22, FBXW4, FCHO2, FCRL1, FGD1, FGD3, FGD5, FGF13, FGF20, FHIP2A, FHL1, FKBP14, FKBP6, FKRP, FLACC1, FLRT3, FLVCR1, FMO2, FOXC2, FOXI1, FPGT, FRK, FRMD4B, FRMD6, FRMD8, FSD1L, FSTL1, FTO, FUT1, FYB2, FZD7, G6PC1, GABARAPL1, GABPB2, GABRA5, GABRP, GADD45G, GAL3ST3, GALNT16, GALNT3, GANAB, GAP43, GARIN4, GAS7, GASK1B, GATA2, GATA5, GATD1, GATM, GCDH, GCNT3, GDAP1, GDAP2, GDPD2, GFAP, GFI1, GFPT2, GFRA3, GGA2, GGCX, GHRHR, GIMAP7, GJA5, GJB1, GJB3, GLB1L3, GLDC, GLO1, GLRX, GLRX5, GLUD1, GMEB2, GMFB, GMIP, GNA15, GNB5, GNG4, GNG7, GNPDA1, GNPTG, GNS, GOLGA7, GOLGA7B, GOLIM4, GORAB, GORASP2, GOSR2, GOT1, GPA33, GPAM, GPC4, GPN2, GPR17, GPR176, GPR21, GPR62, GPR68, GPRC5D, GPX3, GRIA2, GRK1, GRPEL2, GRWD1, GSAP, GSN, GSR, GSTA3, GSTK1, GSTM2, GTF2B, GTF2H5, GTSE1, GUCY2C, GUCY2D, GUSB, GYPB, GYS1, GZMA, H1-0, H2AC25, H3-3A, H3-5, HAAO, HABP2, HABP4, HADH, HAL, HAPSTR1, HARBI1, HARS2, HASPIN, HBEGF, HBP1, HCK, HCLS1, HDAC7, HDAC8, HDHD2, HEATR5A, HEPACAM, HES5, HEXD, HEY2, HEYL, HHIP, HIPK1, HK1, HLA-DOA, HLCS, HMG20A, HMGB2, HMGCR, HMGN4, HNRNPA2B1, HNRNPDL, HNRNPH2, HOMER1, HOMER2, HORMAD2, HOXA10, HOXB9, HOXD10, HOXD9, HP1BP3, HPCA, HPCAL4, HPRT1, HTR2A, HTR5A, IARS2, ICA1, ICE1, ID2, IDE, IDH1, IDH3A, IFFO1, IFI27, IFI44L, IFNGR1, IFT20, IGF2, IGFBP3, IKZF2, IKZF5, IL11RA, IL17F, IL27RA, IL33, IL6R, IMPACT, INO80C, INSIG1, INTS4, IPO7, IRAG1, IRF1, IRF5, IRX6, ISLR, ITGA3, ITGA5, ITGAE, ITGB1BP1, ITPKA, ITPR2, ITPRIP, IVL, IVNS1ABP, JMJD1C, JMJD6, JOSD1, JSRP1, JUP, KCNA2, KCNB1, KCNC1, KCNJ10, KCNJ2, KCNK2, KCNMB1, KCNMB4, KCNN4, KCTD10, KCTD5, KCTD6, KCTD7, KDM6A, KDR, KHDRBS3, KIAA0408, KIAA0930, KIAA1143, KIF5C, KLF11, KLF6, KLHL18, KLHL29, KLK10, KNOP1, KRT14, KRT6A, KRTAP4-7, L1CAM, LAMP2, LAMP3, LAMTOR1, LASP1, LBH, LCORL, LDHD, LEMD2, LENEP, LEP, LETMD1, LHFPL2, LHFPL4, LHX2, LHX8, LIAS, LIN52, LIPA, LIPI, LLGL1, LLPH, LMO2, LNX1, LNX2, LONP2, LOX, LPAR2, LPO, LRATD2, LRBA, LRCH4, LRIG3, LRRC20, LRRC3, LRRFIP1, LRRN4CL, LRRTM2, LRRTM3, LSM7, LSS, LTBP2, LTN1, LXN, LY6E, LY6G6F, LYRM2, LYVE1, LZTS2, LZTS3, MAD2L2, MAF1, MAGOHB, MAL2, MAMDC2, MANBAL, MANSC1, MAP2K3, MAP2K4, MAP3K14, MAP3K4, MAP4K3, MAP6D1, MAPDA, MAPK14, MAPK8, MAPK8IP1, MAPK8IP3, MARCHF7, MARVELD3, MAT2B, MATN2, MAVS, MBD5, MBP, MC2R, MCAT, MCL1, MCRIP1, MDM2, MED17, MEIG1, MEOX1, MEST, MFAP1, MFNG, MFSD8, MGRN1, MGST2, MIA, MIA3, MICU1, MIER1, MINDY3, MIOS, MLPH, MLX, MMP17, MOB3A, MOCS3, MON1B, MORC3, MORN3, MORN4, MPHOSPH8, MPST, MPV17L2, MPZL1, MRAP, MRPL15, MRPL19, MRPL34, MRPL49, MRPL53, MRPS27, MRPS34, MSL1, MSN, MSR1, MT3, MTDH, MTHFD2, MTMR4, MUC15, MUL1, MUS81, MUSTN1, MXD1, MYB, MYBPC1, MYBPC3, MYD88, MYO5A, MYO6, MYO9B, MYOD1, MYOZ3, NAA15, NAALADL1, NAB2, NACC1, NAGPA, NAP1L4, NBEA, NBEAL1, NCALD, NCAN, NCDN, NCEH1, NCKAP1L, NCOA5, NDRG1, NDUFB9, NDUFS6, NECTIN4, NEDD9, NEIL2, NENF, NET1, NEUROD1, NFAM1, NFE2L1, NFKBIE, NFKBIL1, NFKBIZ, NGFR, NHERF1, NHERF2, NHERF4, NICN1, NIPSNAP1, NIPSNAP2, NKAPL, NKIRAS1, NKPD1, NKX2-2, NLRP3, NME8, NOD1, NOD2, NOL10, NOL12, NOL4, NOP14, NPC1, NPEPPS, NPR1, NPTX2, NR1I2, NR2F2, NR4A2, NR5A1, NR5A2, NRBP2, NRIP3, NSMCE4A, NT5C2, NUDCD3, NUDT12, NUDT16L1, NUDT19, NUDT4, NUDT5, NUFIP2, NUP43, NUP58, NUPR2, NUS1, NUSAP1, NWD1, NXN, NXT2, OAZ2, OCIAD2, OCRL, ODAM, OGFOD2, OLFML1, ORC2, OS9, OSBP2, OSBPL2, OSBPL7, OVOL1, OVOL2, OXLD1, P2RX3, PACSIN2, PALM2AKAP2, PANK2, PAQR3, PAQR8, PARD6B, PARD6G, PARN, PARP11, PARP16, PATL1, PAXBP1, PCDH18, PCDHGC3, PCGF2, PCGF5, PCMTD1, PCP4L1, PDCL, PDE1A, PDE1B, PDGFB, PDK2, PDLIM2, PDXDC1, PDXP, PDZD8, PEA15, PEX11A, PEX19, PFKFB3, PFN2, PGAM1, PGAP3, PGAP4, PGGHG, PGRMC1, PGS1, PHACTR4, PHF11, PHF13, PHF2, PHF21A, PHYH, PIGH, PIGR, PIGT, PIK3AP1, PIK3R2, PIK3R6, PIM2, PIR, PITPNA, PKLR, PLA2G15, PLA2G2F, PLAT, PLAU, PLCL2, PLD4, PLEKHA1, PLEKHJ1, PLEKHO1, PLEKHO2, PLIN3, PLK4, PLN, PLOD2, PLPP6, PLPPR2, PLSCR4, PLXDC1, PLXNA2, PLXNA4, PMP2, PMPCA, PNMA1, PNMA2, PNMA8A, PNRC2, POC1B, PODXL, POFUT3, POGZ, POLD4, POLDIP3, POLE3, POLR2C, POLR3A, POLR3B, POLR3GL, POLR3H, POMGNT2, PON1, POU6F2, PPA2, PPCS, PPDPF, PPIL1, PPIP5K1, PPM1H, PPM1K, PPP1R13L, PPP1R14D, PPP1R3C, PPP2CA, PPP2R3A, PPP2R5C, PRAF2, PRCC, PRDM6, PRELP, PRG4, PRICKLE1, PRKAB1, PRKAG3, PRKCB, PRKCD, PRKCQ, PRKRIP1, PRMT3, PRND, PRNP, PRPF38A, PRPS1, PRPSAP2, PRR15L, PRR3, PRSS35, PRUNE2, PSAPL1, PSEN2, PSMA7, PSMD10, PSME4, PSPH, PTBP1, PTCH1, PTGER2, PTGES3, PTPN12, PTPRK, PTPRR, PUDP, PUM1, PUS7L, PXDC1, PYCR3, QDPR, QRICH1, QRSL1, R3HDM4, RAB11B, RAB15, RAB1A, RAB29, RAB30, RAB39B, RAB3C, RAB3GAP2, RAB6A, RAB6B, RAB8A, RAB8B, RABEP1, RABGAP1, RABGEF1, RAD1, RAD17, RAD9A, RAD9B, RAG2, RALB, RAP2C, RAPGEF2, RASL11B, RASSF2, RASSF5, RB1CC1, RBBP7, RBFOX2, RBL2, RBM17, RBM7, RCAN1, RCAN3, RCC2, RELCH, RETREG2, RFC5, RFNG, RFWD3, RFX2, RFX4, RGS1, RGS22, RGS3, RGS5, RHBG, RHOB, RICTOR, RILPL2, RIN2, RING1, RIPOR1, RMI2, RNASEH2B, RND2, RND3, RNF11, RNF114, RNF135, RNF138, RNF144B, RNF187, RNF19A, RNF207, RNF217, RNF220, RNF24, RNF34, RNF44, RNF5, RNF6, ROBO4, RPAP3, RPF1, RPH3A, RPL15, RPN1, RPP14, RPRD1B, RPRM, RPS26, RRM2, RYR1, S1PR1, S1PR2, S1PR3, SAE1, SALL2, SAMD12, SAMD3, SARM1, SBNO2, SCAMP5, SCARA5, SCD5, SCFD2, SCN4B, SCN8A, SCRN1, SCRN3, SCYL3, SDAD1, SDF2L1, SEC23A, SEC24A, SEC61A2, SEC61G, SEH1L, SELENOT, SEMA4D, SEMA4F, SEMA6D, SERBP1, SERPINA10, SERPINB2, SETD6, SETMAR, SF1, SF3A1, SFT2D1, SFT2D2, SGCA, SGCB, SGCE, SGK2, SGMS2, SGO1, SGPL1, SGSH, SGSM1, SGTA, SH2D4A, SH2D4B, SH3BGRL3, SH3BP4, SH3GL1, SH3GL2, SHB, SHCBP1, SHISA2, SHMT1, SHMT2, SHOC2, SHROOM1, SIAE, SIK2, SIKE1, SIRT6, SIX1, SKAP2, SKI, SKOR2, SLAMF6, SLAMF7, SLC10A4, SLC10A7, SLC12A5, SLC13A3, SLC13A4, SLC14A1, SLC16A1, SLC17A6, SLC17A9, SLC1A4, SLC20A2, SLC22A3, SLC22A5, SLC25A12, SLC25A13, SLC25A15, SLC25A25, SLC25A30, SLC25A32, SLC25A34, SLC25A38, SLC25A39, SLC25A44, SLC2A12, SLC2A3, SLC30A5, SLC31A1, SLC35A3, SLC35A4, SLC35B2, SLC35E3, SLC37A1, SLC38A10, SLC38A12, SLC39A1, SLC39A14, SLC43A3, SLC46A1, SLC46A3, SLC48A1, SLC4A11, SLC4A7, SLC6A1, SLC6A7, SLC71A2, SLC75A1, SLC9A9, SLCO1A2, SMAD1, SMAD5, SMAGP, SMC3, SMIM11, SMTN, SMTNL2, SMYD1, SNAP47, SNTG1, SNW1, SNX12, SNX18, SNX24, SNX5, SOCS2, SORL1, SOSTDC1, SOX5, SPEF1, SPEN, SPIDR, SPIN1, SPMAP2, SPN, SPNS1, SPOCK2, SPON1, SPRED1, SPRYD4, SPTBN1, SPTBN5, SQSTM1, SRPRB, SRSF1, SRSF2, SRSF4, SRXN1, SSH3, SSNA1, SSX5, ST3GAL6, STAC, STAG2, STAP1, STAR, STAT1, STAT3, STEAP2, STIM1, STIM2, STK11IP, STK17A, STK26, STK38, STK38L, STK39, STON1, STX12, STX17, SUGP1, SUMO1, SUPT7L, SYCP2L, SYCP3, SYNDIG1L, SYNE1, SYNGR2, SYT11, SYT13, SYT4, TAF8, TAGLN3, TAPBPL, TARDBP, TBC1D20, TBCC, TBL1XR1, TBX21, TC2N, TCAF1, TCF12, TCF21, TCF3, TCF7, TCFL5, TCHHL1, TDG, TEC, TECPR2, TECTB, TENT4A, TENT5B, TENT5D, TEX261, TEX38, TEX9, TF, TFDP2, TFE3, TGDS, TGFB3, TGFBR2, THAP3, THAP5, THBS1, THRSP, THSD1, THTPA, THUMPD2, THY1, TICAM2, TIMM10B, TIMP2, TIPIN, TLCD5, TM7SF3, TM9SF2, TM9SF4, TMBIM1, TMC6, TMCO1, TMED3, TMEM106C, TMEM109, TMEM125, TMEM128, TMEM130, TMEM134, TMEM144, TMEM150A, TMEM161A, TMEM17, TMEM178A, TMEM179B, TMEM185B, TMEM187, TMEM213, TMEM214, TMEM215, TMEM218, TMEM229B, TMEM250, TMEM35A, TMEM43, TMEM44, TMEM63A, TMEM87A, TMT1A, TMX3, TNFRSF21, TNFSF18, TNIP1, TNS4, TOB2, TOP2A, TOR1AIP2, TPPP3, TPX2, TRAF3IP2, TRAF5, TRANK1, TRAPPC3, TRIM11, TRIM2, TRIM32, TRIT1, TRMT1L, TRMT2A, TRNT1, TROAP, TRRAP, TSC22D1, TSG101, TSPAN14, TSPAN4, TSPYL1, TSPYL4, TTC14, TTC3, TTC9C, TTLL11, TTYH2, TUBB3, TUBD1, TUBGCP5, TULP3, TVP23A, TWSG1, TXN2, TXNL4B, TXNRD1, TYK2, TYW2, UAP1, UBE2G1, UBE2L3, UBE2N, UBE2R2, UBE2Z, UBE4B, UBL3, UBOX5, UBR7, UGT2A3, UGT3A1, UGT8, UHRF1, UNC13B, UNG, UNK, UPK1B, UPP2, UQCC1, USH2A, USP18, USP22, USP30, USP46, USP53, UTP15, VCAM1, VDAC1, VEGFB, VIM, VMA21, VMA22, VMAC, VMP1, VPS25, VPS26B, VPS36, VPS9D1, VSIG1, VSTM2L, VTCN1, VWC2, WASF2, WASHC3, WDFY2, WDFY4, WDR48, WDR55, WDR6, WDR75, WIPF1, WSB2, XDH, XIRP1, XKR8, XPO4, XRCC2, XRN2, YARS1, YBX3, YEATS2, YES1, YIPF2, YIPF6, YIPF7, YKT6, YPEL1, YTHDF3, YWHAG, YWHAQ, ZBTB1, ZC4H2, ZCCHC17, ZCCHC24, ZCCHC3, ZDHHC13, ZDHHC14, ZDHHC6, ZFAND1, ZFX, ZFYVE21, ZMYND11, ZNF189, ZNF226, ZNF236, ZNF286A, ZNF292, ZNF3, ZNF341, ZNF451, ZNF483, ZNF500, ZNF547, ZNF554, ZNF570, ZNF582, ZNF655, ZNF668, ZNF740, ZNF75A, ZNF829, ZSCAN12, ZSWIM7, ZZZ3

Column: pone.0249406.s001.xlsx-2345-Unnamed_1; pone.0249406.s001.xlsx-2444-Unnamed_1
Genes (1428): A1CF, AARD, ABCA6, ABCD3, ABCG4, ABHD14B, ABHD17B, ABHD5, ABRA, ACAA1, ACAD10, ACAD8, ACAT2, ACBD3, ACBD7, ACER3, ACLY, ACOX1, ACVR1, ADAM12, ADAM19, ADAM23, ADAMTSL4, ADAT1, ADCYAP1, ADD2, ADGRL4, ADH6, ADRA1A, AFTPH, AGFG1, AGGF1, AGO2, AGPAT1, AGPAT5, AHCYL1, AHI1, AIFM2, AK3, AK5, AKAP10, ALDH3A2, ALDH7A1, ALDOB, ALG11, ALKBH1, ALOX12, ALPK1, ALPL, AMDHD1, AMELX, AMIGO1, AMT, ANAPC16, ANGPTL2, ANGPTL4, ANGPTL7, ANK3, ANKH, ANKIB1, ANKRD40, ANKRD49, ANKRD65, ANO4, ANOS1, ANTXR2, ANXA11, ANXA5, AOAH, AP3B1, AP5B1, APC, APLNR, APOL1, APP, APRT, AQP1, AQP4, ARF1, ARFIP1, ARG1, ARHGAP18, ARHGAP30, ARHGAP36, ARHGEF3, ARIH1, ARL11, ARL5A, ARL5B, ARLN, ARMC1, ARPC5, ARPP19, ARPP21, ARRDC2, ART1, ARV1, ASB8, ASCL2, ASH1L, ASPA, ATAD1, ATF6, ATG4D, ATL1, ATP1B4, ATP5MC1, ATP6AP2, ATP6V0A2, ATP6V0D2, ATP6V0E2, ATP6V1D, ATP6V1E1, ATP8B2, B3GLCT, B3GNT2, B4GALT1, BAG4, BAIAP2, BARX2, BAZ2A, BBOF1, BBS4, BCL11A, BCL2L14, BCL7B, BCOR, BEND3, BFAR, BHLHE41, BHMT, BICD1, BIN3, BIRC3, BIRC6, BLOC1S1, BLOC1S6, BNIP2, BNIP3L, BORCS8, BPNT2, BRAF, BSDC1, BTBD8, BTC, BTD, BTNL2, BUB1, BZW2, C1GALT1C1, C1QC, C20orf173, C3AR1, C5AR2, C6, CA13, CA5B, CACNB3, CALHM2, CAMK2B, CAMK2D, CAMTA1, CAP1, CAPN2, CARF, CASP3, CASP9, CASQ2, CAST, CATSPERG, CAV1, CAVIN1, CAVIN4, CBLN2, CBR4, CCDC120, CCDC137, CCDC14, CCDC183, CCDC3, CCDC39, CCDC73, CCDC77, CCK, CCKBR, CCL25, CCNC, CCNDBP1, CCSER1, CCT6B, CD1A, CD200R1, CD247, CD302, CD33, CD36, CD44, CD53, CD58, CD69, CD82, CD8A, CD93, CD96, CDAN1, CDC123, CDC26, CDC42BPA, CDC42EP4, CDC42SE1, CDH17, CDH23, CDKN2AIP, CDNF, CDYL, CENPQ, CEP120, CEP19, CEP250, CEP97, CES2, CFAP97, CFL2, CGN, CHAC2, CHD1, CHD3, CHEK2, CHERP, CHGB, CHIC2, CHMP7, CHN1, CHODL, CHST2, CHST4, CIAO1, CIRBP, CISH, CKAP2L, CLCA4, CLCC1, CLCN4, CLDN19, CLDND1, CLEC1A, CLIP1, CLNS1A, CLYBL, CMBL, CMC1, CMTM3, CMTM6, CMTM7, CNDP1, CNKSR3, CNOT10, CNOT9, CNP, CNR2, CNRIP1, CNTN4, COA5, COBL, COIL, COL15A1, COL2A1, COL4A6, COL8A1, COLEC12, COLGALT1, COMMD7, COPS7A, CORO6, COX10, COX20, COX6A2, CPEB4, CPLX3, CREBRF, CREG1, CRISPLD2, CS, CSE1L, CSGALNACT1, CSNK1D, CSNK1G1, CSNK1G3, CSNK2A2, CSRNP3, CSRP2, CSTF2, CTDNEP1, CTNNA1, CTSB, CTSF, CUX2, CX3CR1, CXCL10, CXCL14, CXCL17, CXCL8, CYB561A3, CYB5A, CYP19A1, CYP2C19, CYP2R1, CYP4A11, CYP51A1, CYREN, CYTH4, CYTL1, DAB2, DAP, DARS2, DBF4, DBNDD1, DBP, DCLK1, DCSTAMP, DCXR, DDAH1, DDO, DDX19B, DDX52, DDX6, DENND2C, DET1, DEXI, DFFA, DGKB, DHRS4, DHX15, DHX57, DIP2B, DIPK1C, DKC1, DMBT1, DMTF1, DNAH11, DNAJB1, DNAJB13, DNAJC13, DNAJC18, DNAJC24, DNAJC27, DNAJC7, DNMT3A, DOC2A, DOCK11, DOCK2, DPH1, DPH2, DPP8, DPYSL2, DPYSL5, DRAM2, DRC9, DSC1, DSE, DSG1, DTD1, DTNA, DTX1, DYNLT3, DZIP1, EAPP, ECHDC1, EDN1, EFCAB14, EFHD2, EFNA4, EGR1, EI24, EID2, EIF2S1, EIF3I, EIF4A1, EIF4E, EIF4E2, EIF4H, ELANE, ELAVL4, ELL, ELOVL5, ELP3, EMC4, EMD, EML5, ENC1, ENDOD1, ENKUR, EPAS1, EPB41L5, EPHA4, EPHX3, EPS15, ERBB3, ERCC6L2, ERG, ERLIN1, ERLIN2, ERP27, ERRFI1, ESCO2, ETV1, ETV5, EXO1, EXO5, EXOC6, EXTL2, EYA3, F11R, F13A1, F3, FAABTP, FADS1, FAM110A, FAM117A, FAM117B, FAM13C, FAM162B, FAM168B, FAM216B, FAM228B, FAM32A, FAN1, FAP, FARP1, FBF1, FBH1, FBXO28, FBXO3, FBXO36, FBXO47, FEM1C, FERMT2, FGD6, FGF11, FGF2, FGF7, FGFR1, FGG, FHL1, FIBIN, FKBP1B, FKRP, FLRT3, FMO2, FMO5, FNTB, FOXP1, FPGT, FRMD4A, FRMD4B, FSCN3, FSTL1, FTO, FTSJ1, FUT4, FXN, G3BP2, GABARAP, GABRB3, GADD45A, GADD45B, GAL3ST4, GALNT6, GAPVD1, GAS2, GATA4, GBP4, GBP5, GCN1, GDAP1, GEM, GEMIN5, GET1, GFPT1, GFRA1, GFRA3, GGA2, GGCX, GIGYF2, GIN1, GINS1, GINS4, GIT2, GJA1, GJA5, GKAP1, GLCE, GLO1, GLS2, GLTP, GLUL, GLYR1, GNAI3, GNAL, GNAO1, GNAT1, GNAT2, GNB1, GNB5, GNG4, GNPDA1, GNPDA2, GNRHR, GNS, GORAB, GORASP2, GPA33, GPAM, GPATCH2, GPC1, GPD2, GPM6B, GPR171, GPR176, GPR52, GPR6, GPX3, GRAMD1C, GRIA2, GRID1, GRM7, GSKIP, GTF2I, GTPBP1, GTPBP2, GUCY2F, GYPA, H1-0, H1-3, H1-4, H2AZ1, H2BC21, H3-5, HABP2, HACD4, HADHB, HAO1, HAPLN1, HAS2, HAUS5, HBP1, HEATR1, HEATR5A, HEBP2, HEPACAM, HEY2, HEYL, HGF, HIPK4, HIRIP3, HLTF, HMG20A, HMGB1, HMGN1, HMGN4, HNF1B, HNF4G, HNRNPAB, HNRNPDL, HNRNPH3, HNRNPUL1, HOMER3, HOXA4, HOXA5, HOXA9, HOXB4, HOXC4, HOXD10, HPCA, HPCAL4, HPS3, HR, HS3ST5, HSD11B1L, HSDL1, HSPA4, HSPA8, HSPBAP1, ID2, IER3, IFIT5, IFNGR1, IFRD1, IGF2, IL1A, IL1RN, IL20RB, IL22RA1, IL36RN, IL6, ILDR2, IMPA1, INA, INO80E, IQGAP1, IQUB, IRAG1, IRAK2, ISCU, ISM1, ITFG2, ITPA, ITPRID2, IWS1, IYD, JDP2, JMJD1C, JOSD1, JPH4, JUN, JUP, KANK4, KBTBD4, KCNE4, KCNIP2, KCNJ10, KCNJ8, KCNK17, KCNMB1, KCTD1, KCTD18, KCTD20, KCTD7, KDELR2, KDELR3, KDR, KERA, KHDRBS1, KIAA1143, KIF20A, KIF5B, KIT, KLF11, KLF12, KLF4, KLF5, KLF6, KLHL13, KLHL18, KLHL29, KLHL5, KLHL7, KLK10, KLK6, KPNA1, KREMEN1, KRIT1, KRT20, KRT222, KRT31, KRT33A, KRT74, LACC1, LAMC1, LAMP1, LAMP2, LAMP5, LAMTOR3, LAPTM5, LARS2, LCORL, LEP, LGALS3BP, LHFPL2, LHX2, LIMA1, LIN52, LIN7C, LIX1, LMAN2, LMBR1, LMBRD1, LNP1, LOXL2, LPL, LPP, LRATD1, LRATD2, LRIF1, LRP8, LRRC10, LRRC10B, LRRC57, LRRC59, LRRC7, LRRC8C, LRRFIP1, LRRIQ3, LRRTM3, LSG1, LTBR, LYG2, LYN, LYPD3, LYPLA1, LZTS3, MACROH2A2, MAGEE2, MAGOH, MAMSTR, MAP3K6, MAP4K3, MAP4K5, MAP6D1, MAPK10, MAPK14, MAPK8, MARCKS, MARF1, MAVS, MBD3L1, MBLAC2, MC2R, MC4R, MCAM, MCEE, MDFIC, MED26, MEF2A, MEIS2, METAP1D, METTL14, MFAP1, MFAP3, MIA3, MID1, MIER1, MIPOL1, MIS12, MLEC, MLLT3, MLX, MMGT1, MMP20, MMS19, MOB4, MORC3, MORF4L2, MOSPD1, MPZL1, MPZL3, MRM2, MRO, MROH1, MROH6, MRPL51, MRPL52, MRPL57, MRPS11, MRPS18B, MRPS28, MSR1, MTARC2, MTCL1, MTCP1, MTDH, MTF1, MTHFD2L, MTHFR, MTMR2, MTMR6, MTMR7, MUC15, MXD1, MXI1, MYB, MYBPC1, MYCT1, MYD88, MYH10, MYL1, MYNN, MYO6, MYOT, MYOZ3, MZT1, NAA50, NABP1, NADK, NAP1L5, NAT9, NCAM1, NCAN, NCBP1, NCEH1, NCK2, NCOA7, NDE1, NDRG3, NDUFAF1, NDUFAF6, NECAP2, NEDD1, NEDD9, NEIL1, NEURL2, NEUROD1, NFE2L1, NFYC, NHERF1, NHERF4, NHLRC3, NID1, NIF3L1, NIP7, NIPAL2, NKX2-1, NLGN3, NLK, NMT2, NOD2, NOP10, NOSTRIN, NPC1, NPPB, NPPC, NQO1, NR2C1, NRAS, NSD3, NT5C2, NTS, NUDT12, NUDT16, NUDT17, NUDT21, NUDT4, NUDT7, NUFIP2, NUP133, NUP155, NUP58, NUS1, NWD1, NXN, NXPE4, OAT, OCA2, OCRL, ODF4, OGN, OLFM1, OOSP1, ORC2, OS9, OSBP2, OSBPL11, OSR2, OSTN, OTC, OTUB2, OVCA2, OXTR, P2RY13, P4HA1, PABPC1, PACRGL, PAFAH2, PAH, PALM2AKAP2, PALS1, PANK4, PAQR3, PARP11, PARP8, PATL1, PATZ1, PBRM1, PCDH18, PCDHA13, PCMTD1, PCP4L1, PCSK7, PDCD2, PDE6A, PDGFRA, PDHA1, PDK4, PDLIM3, PDRG1, PDSS1, PDXDC1, PDZD11, PENK, PEX10, PEX12, PFKM, PGAP2, PGAP3, PGM1, PGM2, PGPEP1, PGRMC2, PHAX, PHETA2, PHF12, PHF2, PHLDA1, PHLDA2, PHTF1, PHYHD1, PIAS1, PICK1, PIGL, PIGN, PIGR, PIGY, PIK3CG, PIK3R6, PIM1, PIM2, PIMREG, PIP5K1A, PITX2, PKIA, PKLR, PLA2G2F, PLAAT1, PLAC9, PLAU, PLCL2, PLD4, PLD5, PLEKHA6, PLEKHB1, PLEKHH3, PLN, PLOD2, PLP1, PLPP1, PLS1, PLSCR4, PLVAP, PLXDC2, PLXNB3, PNMA2, PNPLA1, POFUT3, POGK, POGZ, POLA2, POLD4, POLK, POLR1B, POLR1E, POLR3A, POMK, POP4, PORCN, PPARGC1A, PPAT, PPIC, PPIL4, PPM1K, PPP1R14C, PPP1R16B, PPP1R3C, PPP2R1A, PPP3CC, PPT2, PRDM9, PRELID2, PRELP, PRG4, PRKACB, PRMT3, PRND, PRNP, PROCR, PRUNE2, PSD, PSMC2, PSMD1, PSMD12, PSMD14, PSMG2, PTCH1, PTCH2, PTCRA, PTGDR, PTHLH, PTN, PTP4A2, PTPN7, PTPRA, PTPRK, PUDP, PUS7, PWP2, PXDC1, PYCARD, PYROXD1, QRICH1, QRSL1, RAB2B, RAB30, RAB3GAP2, RAB3IL1, RAB4A, RAB6A, RAB8A, RABEP1, RABGEF1, RABGGTA, RABL2B, RABL3, RAD21, RALGAPB, RANBP10, RANGRF, RASA1, RASA3, RASEF, RASGRP1, RASSF1, RAVER1, RAX2, RBAK, RBBP5, RBFOX3, RBM11, RBM43, RBP5, RCAN1, RCC1L, RCN3, RCOR3, RCVRN, RECQL, REEP1, RFC5, RFX1, RFX4, RFX7, RGS13, RGS20, RGS5, RGS7BP, RHOT1, RIC3, RILPL1, RIMKLB, RIMS2, RING1, RIOK3, RIT1, RMND1, RNASE4, RNF128, RNF144B, RNF168, RNF185, RNF24, RNF6, ROCK1, RPAP3, RPL22L1, RPP14, RPRD1B, RPS11, RPS6KA5, RRAGA, RRAGD, RRM2, RSAD2, RSRC1, RSRP1, RSU1, RTN1, RTN3, RTTN, RUBCNL, RUNX1T1, S100B, S1PR3, SALL2, SAMD3, SASH3, SASS6, SATB1, SBDS, SCAMP2, SCARA3, SCARB2, SCGB1C1, SCIN, SCN1B, SCYL3, SDCBP2, SDR16C5, SDR9C7, SEC13, SEC23A, SEC24A, SEH1L, SELP, SELPLG, SEMA4F, SEMA6D, SENP2, SENP6, SEPTIN3, SEPTIN6, SERPINB10, SERTAD4, SETMAR, SGCB, SGCG, SGK2, SGPL1, SGTA, SH2D2A, SH2D6, SH3BGRL, SH3GL2, SHD, SHE, SHPRH, SHTN1, SIAE, SIRPA, SIX3, SLAMF6, SLAMF7, SLC10A1, SLC12A4, SLC16A1, SLC16A6, SLC17A6, SLC19A3, SLC1A1, SLC1A3, SLC1A4, SLC22A16, SLC25A22, SLC25A27, SLC25A34, SLC25A38, SLC28A3, SLC2A10, SLC2A2, SLC34A1, SLC35A3, SLC35B1, SLC35F5, SLC39A1, SLC4A7, SLC52A3, SLC5A12, SLC66A3, SLC6A9, SLC7A10, SLC9A9, SLCO1A2, SMAD4, SMAD5, SMAGP, SMAP2, SMARCA2, SMC3, SMG7, SMG8, SMPD3, SMYD1, SMYD5, SNAI2, SNAP23, SNAPC5, SNF8, SNRPF, SNX27, SNX4, SOCS5, SORBS2, SP140L, SPAG6, SPAG9, SPAST, SPATA2L, SPATA7, SPATS2, SPATS2L, SPEF1, SPIN1, SPON1, SPOP, SPRYD4, SPSB2, SPSB4, SPTBN5, SRD5A1, SRGN, SRP72, SRSF3, SSH3, SSR1, SSR3, ST3GAL6, ST6GAL2, ST8SIA4, ST8SIA6, STAC, STATH, STC1, STK3, STK38L, STMN2, STON1, STRAP, STRBP, STRIP1, STRN3, STX18, STXBP3, STYX, SULT1E1, SUMO3, SUOX, SUPT7L, SUPV3L1, SURF2, SURF6, SUV39H2, SVIL, SYAP1, SYNDIG1L, SYNM, SYT1, SYT11, SYT4, TACR2, TAF8, TAGAP, TAPBP, TAT, TBC1D14, TBCC, TBX21, TCAF1, TCF12, TCF20, TDRD6, TFDP1, TFDP2, TFE3, TGDS, TGFB2, TGFB3, TGFBR1, TGFBRAP1, TGM5, THAP2, THAP5, THAP6, THBS1, THNSL2, THSD4, TLCD5, TLE3, TLR10, TM7SF2, TMED1, TMED4, TMED7, TMEFF2, TMEM106A, TMEM106C, TMEM109, TMEM117, TMEM139, TMEM144, TMEM14C, TMEM17, TMEM170A, TMEM182, TMEM184B, TMEM184C, TMEM185B, TMEM213, TMEM220, TMEM229B, TMEM230, TMEM231, TMEM260, TMEM43, TMEM44, TMEM64, TMOD1, TMPRSS15, TMTC4, TMX4, TNC, TNF, TNFSF13, TNFSF8, TNRC6B, TNS4, TOB2, TOMM22, TOR3A, TPCN1, TPD52, TPK1, TPT1, TRAF3IP3, TRAF5, TRAIP, TRAPPC2, TRAPPC2L, TRIB1, TRIB3, TRIM11, TRIM2, TRIM21, TRIM6, TRIM9, TSC22D1, TSC22D2, TSEN15, TSGA10, TSNAX, TTC1, TTC22, TTC3, TTI1, TTLL11, TWSG1, TXN, TYK2, TYW2, UBE2D4, UBE2G1, UBE2Q2, UBE2V1, UBE2Z, UBLCP1, UBR5, UBTD2, UBXN4, UCK1, UGDH, UGT2A3, UGT8, UPK3B, UQCRQ, URGCP, URM1, UROC1, USP10, USP12, USP14, USP22, USP30, USP53, USP8, UTP15, VAMP3, VAPA, VAPB, VCL, VDAC1, VMA12, VOPP1, VPS37A, VPS45, VSIG1, VSNL1, VSTM2A, VTI1A, VWA3B, WASL, WDFY1, WDR38, WIF1, WIPF3, WNK2, WNK4, WSB1, WSB2, WWTR1, XBP1, XIRP1, XRCC2, YAF2, YARS1, YARS2, YEATS2, YES1, YIPF6, YIPF7, YOD1, ZAP70, ZBTB21, ZBTB44, ZC3H10, ZCCHC3, ZDHHC14, ZDHHC2, ZDHHC3, ZFP36L1, ZFP64, ZFX, ZMAT4, ZMYND11, ZNF180, ZNF286A, ZNF383, ZNF451, ZNF48, ZNF502, ZNF514, ZNF570, ZNF576, ZNF583, ZNF655, ZNF667, ZNF674, ZNF740, ZNF891, ZRANB3, ZSCAN12, ZSWIM7, ZYG11B
